Gene lists read by software from the paper's tables and supplementary files (Rummagene). Names were converted to human gene symbols, whatever the organism studied; row order is not kept.

Genes (5): VEGFA, PECAM1, RUNX2, FGF2, GAPDH
Column: 41419_2018_Article_999.nxml--Gene
Caption: The examined genes were osteogenic genes (Osterix and Runx2), angiogenic genes (CD3**1**)  Primer sequences of target genesOsterixRUNX2CD31VEGFRhoAROCK-1ROCK-2FGF2GAPDH

Paper: PMC6147920
